Paper: PMC3080398
Gene lists read by software from the paper's tables and supplementary files (Rummagene). Names were converted to human gene symbols, whatever the organism studied; row order is not kept.

Column: pone.0019024.s001.xls-Sheet1-Table_S1_Differential_transcriptome_on_factor_breed
Caption: partial-thickness wounds is different between breeds over time. The genes are listed alphabetically in **Table S1**  Gene Sets Uniquely Significant at Week 20. Columns 4 and 5 are the regression p and q values. Columns 6–10 are the p-values for each time point and whether the gene was differentially over or under expressed in Duroc compared to Yorkshire. Empty cells indicate that the weekly p-values did not achieve significance.(XLS)  Click here for additional data file
Genes (162): HSPG2, SLC24A5, TWIST1, TMEM243, COA5, MFAP5, HSPB8, IGSF9, ABAT, GDF11, DLC1, CD81, MRS2, KIF15, CCDC80, FHL1, PMEPA1, MTMR9, RAB15, LRATD1, TSPAN13, PDZRN3, ECM2, SLC7A1, NPNT, PRPF40A, CLIC5, MMRN1, FGF18, NME1, ITM2A, CNRIP1, C1R, HACD2, UCHL1, COL4A1, RIOK3, MRAS, PDE4B, RPS27, CELF2, LGALS3, SPARCL1, FZD4, PMPCB, PDGFD, GJA4, CRY1, KANSL1L, NIFK, B2M, SERPINF1, SLC2A3, GABARAPL2, MRTFB, SNRPG, PNPT1, MACF1, ELOVL5, GJA1, PEAR1, LAYN, EMP2, AK5, SPTB, TRIM2, MDFIC, TNS1, CPED1, HLA-A, MAPRE1, ZC3H4, IER5, RPAP2, PPP1R2, KLF4, DUSP5, ARHGDIB, CST6, CDH5, TEK, PPM1E, ANXA5, PRXL2A, HSD3B2, LRP11, ECHDC2, CLDN11, RAB12, SGK1, FGFR1, PRIM2, ZRANB1, NREP, PALM2AKAP2, LRRC40, CFH, TPP1, FCER1A, SNRNP40, BAMBI, ATP11C, ALDH2, PDCD4, CHRDL1, PLVAP, NET1, COL5A3, KPNA1, ENDOD1, BZW2, MME, VGLL4, DRAM1, LAMA4, ID4, TACSTD2, HNRNPLL, PTPRM, PHLDB2, NRARP, TBL1XR1, TOX3, FBXW7, CHPT1, PCOLCE, JAG1, NID1, LIMCH1, NMRK1, TYR, ACAA1, TES, TGFBI, ASPN, EPB41, ZNF462, PCED1A, CXCL14, AP1S2, CAV1, OAZ2, EPB41L2, GNG11, XKRX, GPRC5D, ANAPC1, DDX47, ENPP2, MEDAG, PROS1, FZD7, GPX4, ABLIM3, NOS3, FERMT2, HSD17B2, COL15A1, ITIH5, ARF6, KCNJ13, SLC38A2
